Paper: PMC12379241
Source: Rummagene, which extracts columns of genes from supplementary tables. Genes are given as human symbols even where the study used another organism, and not in the table's order.

Column: 41467_2025_63158_MOESM3_ESM.xlsx-Supplementary_Data_5-Unnamed_4
Genes (5): C2, C3, C4A, C5, C6
